Paper: PMC8328723
Gene lists read by software from the paper's tables and supplementary files (Rummagene). Names were converted to human gene symbols, whatever the organism studied; row order is not kept.

Column: BMRI2021-5579543.nxml--Gene
Caption: could not be retrieved in related public databases and were considered to be novel (**Table 2**)  Novel variants identified in participantsBRCA1BRCA2ATMBRIP1NBN
Genes (5): ATM, BRCA1, BRCA2, BRIP1, NBN
